Source: Rummagene, which extracts columns of genes from supplementary tables. Genes are given as human symbols even where the study used another organism, and not in the table's order.

Genes (2470): MPP7, ACACB, CCL2, ENPEP, BMI1, NHSL1, LDOC1, HDLBP, CFL2, FAM184A, SNAI1, TENM1, UQCRFS1, IFITM1, PDE7A, CMIP, VPS13C, HSDL2, RABIF, ID4, CAMK2D, ZNF703, ZFHX3, JUNB, LMO4, WNT2B, F10, NXN, PCOLCE2, CCDC152, PLD3, GPRC5A, LIFR, PGK1, TCF4, KLF6, COL1A2, PAWR, PCDH18, HTR2A, CLMB, MIF, RPN2, PNRC1, PDK4, PDK1, PKD2, ANKRD35, HOXB7, PRDX6, CRIP2, NKX3-2, KREMEN1, POLR3G, CFL1, FAM227A, UQCC5, NUCLEOLIN, MGST1, STK32B, C17orf58, LHCGR, TNFSF10, RPL10, OSBPL9, DERA, CDKN1A, HOXB8, ANXA5, NEDD9, RAPGEF4, TANK, S100A4, SHE, PKM, INHBB, TRIO, PREX2, ZFYVE16, YWHAH, SNRPA, MAPDA, TPM3, BCAT1, NPR1, RHOJ, RNF24, FOXC1, CDC42BPB, ABCA10, POU2AF2, SHMT1, TEDC1, N4BP2L2, EMP2, SH3BGRL3, TRIB1, SRP14, SRRM2, NDUFA13, STX4, GLT8D2, SEMA5A, VAMP5, ADAMTSL3, C14orf132, IL18, ACOT7, NAALAD2, CWC22, TAF10, ACE, SERPINB9, ACSL1, HLA-E, CD151, MT1E, AP1S2, SENP2, OLFM2, CXCL2, DIPK1A, HNRNPD, WNT11, RPL30, PGAM1, IGSF10, BST2, ARHGEF25, NPAT, GASK1B, PALS2, OLFML3, ARID5A, RPLP0, GNB2, CAV1, ELOB, SPAG17, FKBP2, RPL8, SPART, SH3KBP1, ZNF706, RPS14, ABCA6, MPC2, SLC25A48, NIN, FGFR1, MYDGF, SDF4, KDELR2, SEMA3A, GLRX, ADM, TUBB, CYP26B1, LRP1B, ANO6, TRIM22, ALDH1A3, STAM2, SFRP1, KHDRBS1, GOLGA8A, GULP1, RNF125, ARHGEF3, KIFC3, PLBD1, SNX7, H3-3B, CDS1, GALNT17, ISLR, CSRP2, LAPTM4A, TMEM170B, CCND2, LRRN4CL, SCARA5, TOB2, RPL34, CFH, C12orf57, TNRC6C, LGALS1, CYFIP1, DLGAP4, ACTG1, ITPKC, BCL7A, PROSER2, POLR1D, B3GALT6, GGT1, GALNT16, JUP, LUZP2, ARPC1B, TRABD2A, LOXL2, BEX5, NOG, AAMDC, HRCT1, NLGN1, HSD17B4, TGFBR1, DGKH, MITF, PRCP, CAPN6, DEFB1, ADRA2A, PGRMC2, SMARCD3, GTF2B, ZDHHC9, LIMA1, ATF3, SLC9A9, MAP7D3, IPO11, DHRS3, CALHM2, MPC1, HERC3, NAGK, RFLNB, EMC8, CCDC71L, KRT222, EML1, COCH, FGL2, PTHLH, CPXM2, AFAP1L2, FADS2, ZBTB16, ZNF521, SMURF2, RPS3, TPT1, TTL, PROCR, SEMA6A, ADARB1, NAV2, FZD1, PTPRA, KCNB2, HIVEP1, SLC17A5, SPSB1, TNFRSF10D, FAM32A, CCDC102B, ABI1, C1QTNF2, EIF1B, NT5C2, GFPT1, FBXO17, ARPC2, P4HA2, CITED2, SPAG16, DNAJB4, SIGIRR, MCF2L, RRBP1, SPRY1, UPF2, PGP, CLEC14A, RAI2, FZD4, ZNF704, GRN, ITGBL1, MGAT1, EBPL, NDUFS5, SRPK1, TGFB1, RPL18, MRPL17, PTGS1, TOP2B, SNTA1, GTF2I, PTPRO, TXNIP, COLEC12, TMED5, PLXDC2, ENPP4, TTYH2, ANKDD1A, PROSER3, TMOD3, WSCD2, DTX4, CSGALNACT1, ABHD5, PCF11, ZNF385A, ABRACL, RGCC, WNT2, ACTN1, RNF19A, CNTN4, IGFBP6, STAU2, APP, FERMT2, ABCB11, TCF7L1, MTERF2, METTL27, DUSP1, TXN, AGO2, CTTNBP2NL, HDAC7, ITGAV, CNOT12, U2SURP, HAS1, DOCK4, BNIP3, HMGN2, SMARCE1, PLXNA4, FTL, REX1BD, SPAG7, HCFC1R1, RARG, PLP2, AMPD3, AQP3, CYP3A5, PPP2R1B, ZC3H12A, NIPAL2, ZNF106, TSPOAP1, LAG3, LMCD1, HLA-DRB1, SAV1, SDC3, ELL2, PCBP2, CLEC2L, COL1A1, RANBP3L, TNMD, AKAP7, CDO1, FLRT2, NFIL3, CAPN1, PDGFRA, EMC7, CRYL1, ARL6IP5, TMEM161B, MRPL33, ARF3, CPED1, PTGDR, BCLAF1, ILK, AP3M1, ITM2A, RHOD, SPARC, HVCN1, ZC3H12C, MYL6, RNF144A, PDZRN4, HERC4, AUTS2, MAFF, NUCB2, MRPL14, FAAP20, LRRC8B, C1RL, MAP3K5, ZNF787, CYB561, PLCB1, EYA2, SUPT3H, ADH1C, MAPK8IP1, KIF5B, DPYSL3, AQP7, PHF20, RPS6, CCN2, EBP, MYCBP2, TMEM256, LDB2, CLCN4, GADD45A, GNAI2, EGR2, COL15A1, MT1A, GYPC, LGI1, SLC2A3, OGDH, C8orf88, CITED4, EIF4A2, HSD3B7, CNNM2, LRRC4C, CYB5R2, RAB32, ACYP1, F3, PPP1R12B, WDFY3, ATP8B2, IDI1, CAND2, MID1IP1, TDG, IDH3G, SH3D19, MBD2, SREBF1, COPRS, SCN1B, GCHFR, SPA17, JADE1, KCND2, ANOS1, FAXDC2, AFMID, PLXNC1, RASD1, P3H1, PTGES, TMEM220, GSTM2, CAVIN3, SYNPO2, ELN, OGG1, AOC3, AHNAK2, GAP43, PMM2, ANXA1, SRGAP2, LDLR, C1S, CEBPD, MEIS2, DYNLT3, POLR2I, RPS29, SORCS2, GPSM2, DTNA, SEC24D, THRA, CHST3, CACNA1C, MARCHF5, TNFRSF12A, CLDN23, DOK1, PXYLP1, TMEM37, UCP2, MAP3K12, LRRC8C, FBLIM1, CCNC, SMOC1, EPDR1, FSTL1, PPP1R15A, HMGA1, CYP27C1, HTRA1, OXT, SELENOM, ADAMTSL4, LMAN2, DYRK3, SRRM3, S100A11, PHC2, APOL4, PYCR1, EEA1, C1GALT1, MOCS2, TMEM45A, TYMP, RPS13, RBPMS, OLFML2A, SLC6A15, ACOT9, NAALADL1, SPARCL1, MAX, TNFAIP1, CCT5, VPS4B, FGF16, CIMAP1B, GGH, LAMA2, NOP10, NECAB1, RFK, SPSB4, ADGRD1, BAIAP2, PPIA, DHCR24, REV3L, ASXL1, HEXA, WDR18, LRRC17, LPL, CFAP418, PGRMC1, FAM20C, KPNA5, PTPRZ1, AHCTF1, DYNLRB1, RPS27A, NOVA1, PRRG3, KLF2, EMCN, FAR2, CHST15, MARCKS, BHMT2, LIMD2, TUBB2B, REEP4, PHPT1, FTH1, CEBPB, MAFK, ARL6IP1, SPPL2A, PRDM6, PAK3, QRICH1, LOXL1, EZH1, APOD, ARHGDIA, CTSD, TNFRSF21, DENND1A, DAAM1, NTRK2, TRAM1, CTSF, PARP1, KIAA0040, CPE, CIAPIN1, PPM1B, LAMB1, HES4, TANGO2, ITIH5, ADH1B, SLC19A2, RPS10, SLC27A1, RPL11, KCNMA1, PPIF, CKS1B, ARHGEF26, NDUFB1, RPS7, TMEM109, KIFC1, BMP2, UBC, NDFIP2, EPB41L3, FAM13A, A2M, ROBO3, VASH1, GDAP1, AADAC, HIGD1A, LNPK, ADAMTS6, NAMPT, TMEM64, ISG15, TNFRSF11B, SEPTIN11, ADAMTSL1, RPL24, ARL3, PDIA5, PREX1, RPS12, MT1G, SYBU, MCL1, SERPINF1, PIK3R1, REXO2, EIF3G, RDH10, SOX9, NTM, HEBP2, NPDC1, RAB2A, BHLHE40, ABI3BP, ORAI3, FGFR2, TMEM135, HMCN2, PCSK7, GSC, PCYOX1, HSD17B7, EXPH5, FRZB, RPL14, USP33, AFF3, MMP16, FAM180A, ESYT2, RPL32, TLR3, IGFBP5, TIMP1, H1-10, CD59, GPC4, DDX60L, CCDC167, RET, ARHGAP26, CCBE1, CLEC2B, EIF4G2, PDIA3, PTS, APOL2, CAV2, SH3GLB2, CEBPA, PHLDA3, PCDHB9, GOLIM4, SMDT1, MBIP, CABIN1, EEF2, LRRC69, RARA, SIMC1, FAM162B, SUMF1, CTSH, MATN2, NUDT16L1, BBS9, OSR2, COX14, CHCHD10, MAP4K3, RPL12, ZNF397, TANC2, RAB5IF, YPEL3, GPD1L, CD164, ANXA2, COL5A1, CNBP, COPA, PRAF2, NDRG1, ZFP36L2, AVPI1, PLIN2, SIRT2, EIF3E, BCL6, LYSMD2, TSPAN9, ZBTB21, PTH2R, SCAMP1, TMT1A, PDLIM7, SSBP3, ZNF358, CD36, FGF10, ITGB5, COX17, RAB30, CSNK1G3, KLHL8, DCXR, CLIP1, METTL22, TRAF4, ZC2HC1A, MOXD1, DEPP1, UBA1, VCAN, NEXN, EZR, IRX6, MAPK10, RHOB, TPM4, PTGIR, MYO1E, ANKRD6, ANTXR1, RNF5, ZFP36L1, MAP1LC3B, TMEM255A, ITPR3, TBX15, TIMMDC1, NUAK1, SULT1A1, TNFSF4, CCNDBP1, GATM, VIT, NOVA2, BANP, MYO1D, SOD3, EFNA5, KCNE4, ABCG1, MT1M, VCL, CD34, ECM1, SCCPDH, SEPTIN2, RNLS, ELOVL6, PTN, ASAP1, GAPDH, EEF1D, PRNP, GOLGA6L4, PSENEN, SGMS2, TTC39C, RERG, POLRMT, ADAMTS5, GALNT10, MME, RFTN1, NTAN1, ZFPL1, PALLD, IFNAR1, DLC1, IFFO1, PSMD4, RPL6, FUOM, A1BG, SOCS1, EPB41L2, ERF, RBMS1, RALA, INF2, NUCKS1, APOE, NHLRC3, CSF1, KLHDC8B, YBX1, SDCBP, HAGH, DSTN, CDR2L, SLC5A3, PHKB, PCNX2, CNTN3, EXT1, CRISPLD2, MKNK1, CORO1C, SIAH1, GPC6, GNG5, VKORC1, MDFIC, TMTC2, MAN1A1, CHST10, RPL29, SFRP4, RPL39L, SERAC1, GSTM5, PTGDS, ERRFI1, FUNDC2, TPM1, ACTR3, BIN1, ARHGAP44, FHOD3, CIDEC, GCH1, CEP68, SVIP, RPL5, OGFRL1, P4HB, ETFB, TMEM150C, SLC9D1, ITGA9, PTEN, SPOCK1, CPXM1, GJA1, BCL3, SAMHD1, SLC1A5, ECM2, PPP1R10, FBLN5, RNPEP, KLF12, VLDLR, TSPYL2, ADD3, TGFBI, RALGDS, IGF1, HTRA3, ADGRG2, NR3C1, MAP7D1, DKK1, STMP1, TWIST1, TIPARP, MTHFD1L, SAFB2, NABP1, XPNPEP2, CLIC3, ACVR2A, TMEM121, ICAM1, SLC4A1AP, PHLDA1, TMEM201, SNX21, DIAPH1, ASH1L, RPL13A, SMIM14, IL6ST, CD276, TPST1, SUSD1, CDC123, PPP5C, EFEMP1, CPVL, TRAPPC2, SNAPC4, CILP, GPR146, FBP1, MATN4, CLSTN3, CDK2, ATP6V1B2, OMD, SLC9B2, ARL4C, EDIL3, FSTL3, ADSS2, SPTLC3, RPL9, CYP4B1, DYNC2H1, CYSTM1, EEF1AKMT4, TMEM176A, EMP3, ZFP36, CRBN, ADAMTS2, OGT, MKNK2, ATOSA, TCF7L2, CFB, PRDX1, RHBDF1, ANXA6, CCNG1, LRRC4B, PDLIM3, PALM, PAK2, GIT1, PLEKHM1, FAM107B, CFAP251, ADAMTS3, VIM, KCTD3, GPC3, SELENOS, FMO3, ARMCX6, PTPRF, KLF5, PRICKLE2, SET, TOMM7, ATOSB, MYO5B, P2RY11, PRKDC, METTL21A, ISM1, GAL, LONRF2, GLT8D1, RCAN3, HDAC1, C5orf58, MLLT3, NKRF, SEMA3C, PTP4A1, CLDN4, DKK3, FAM162A, CYGB, JUND, TARBP1, LINGO1, ARPC5, FBLN2, MTHFD2, RSL24D1, MASP1, PPP2R2A, IER5L, CAMK1D, DACT1, SMAD9, LRP5, ANGPTL4, BMPR1A, APIP, GOLGA3, PLA2R1, CAPS, NHSL2, ANXA7, BTG1, FLNA, OLFML2B, SHKBP1, ADGRE5, CPNE3, S1PR3, ZNF33B, APOC1, LAMP1, PDGFA, CPT1A, CDC6, PNN, ACAA2, MET, RPS16, SLC40A1, GORAB, FIBIN, GPAT4, PDE1B, TMEM106C, ABHD14B, GABBR1, AP3D1, IHO1, PAMR1, NANOS1, GNG7, POLG2, RADX, SPATA6, PDZRN3, ARMC2, KIAA0408, ATOX1, TES, MESD, PPP4R1, PLEKHG2, ACVR1B, RPS3A, NAT1, MXI1, ELMO1, NINJ2, TSHZ2, ITGA5, PRADC1, CHMP3, PON3, PDLIM5, PTGFRN, DAXX, APCDD1L, PLAC9, LAMA3, MAN2A2, AMMECR1, RPS8, RSL1D1, CIB2, PFKP, TRIM16, NARS2, FABP4, CBX7, PPDPFL, NGFR, RPL23A, CADM3, ARHGEF17, CCNY, RPL10A, MAPK8IP3, TRMT9B, INSR, FAT1, ATP5F1E, RPL22, MAPK3, LAMA4, CYTH1, AGAP1, FAM78B, P3H4, PPIB, TFDP2, GSE1, FAHD2B, HACD4, CSRP1, ASPN, RELL1, BEND6, EMP1, UGCG, PLPP1, KLF15, TAGLN, CSTA, FABP5, GFPT2, CDKN1C, C14orf180, ATP13A3, PSME1, PTGER3, KRAS, RPL37, NNMT, NSA2, CALM1, C1QTNF4, FAM177A1, ADAM15, RBM17, ID2, SERPINA3, SERF2, ALDH6A1, DAB2, RPS15, SERPINE1, SEC11C, SIRT1, USP53, RPL37A, ROM1, TMEM108, HLA-DRA, ARHGAP33, CAPZA2, TIAM1, DBN1, INTS6, AZI2, TMEM273, FBXW7, SDK1, PDGFC, ZMAT2, TFG, DDX21, SFRP2, RTL8A, C12orf75, RPS21, PRICKLE1, KCNAB1, LBR, MYLK, TRABD2B, RIN2, TMTC1, GRINA, SLC25A18, HSPA4L, OSER1, SULF1, PYGL, CMKLR1, EBF2, BCL2, XBP1, STK32A, SNTB2, OLFML1, LAMC1, CLU, PBX4, KIF21A, MSX1, FKBP9, ACKR2, SEC23A, PEX2, NFIA, CERS4, EPS8, GTPBP10, C15orf61, SLITRK4, RELN, CD200, KCNA2, LMOD1, YIF1A, PPP1CA, VMP1, NUDT4, LTBP1, COX6A1, EPSTI1, GORASP2, RNASEH2C, CTDSPL, GLIPR1, HSD17B11, TPPP3, RARRES2, GAREM1, GADD45G, ECHDC2, RPL36, GGT5, SRGAP2C, CORO1B, FRMD4B, VSIG10, SPRYD3, KLF9, CNTN1, LRRC75A, UCHL3, TTC3, FHL2, IMPA2, CD47, WNT5B, WARS1, SPRED1, PFKFB3, AVPR1A, MRPS6, RHPN2, EMILIN2, GPX3, RNF115, POFUT4, TLCD4, UAP1, EEF1B2, SFXN3, ARF4, MBNL1, ABL2, CDKN2A, PMP22, CP, CD74, ZYX, FBN1, RHOC, TNXB, FXYD1, ELF4, NTN4, APLP2, TGFBR3, MGRN1, NOTCH3, TUBB6, SLC38A2, SLC16A12, HMGCLL1, ZNF398, C6, MYOC, CCNL1, RPS2, ERBB3, FZD7, CAPN2, EVI5, HMGB1, PDE1C, CFDP1, SMIM3, OPTN, NUDT22, TTLL7, FAM180B, HELLS, RPL26, SDC2, MSMO1, PAM, SMIM26, CCT6A, MOCS1, EIF4EBP2, RNASET2, SLC25A6, HGF, NFATC2, SNRNP25, MGP, TNKS2, FABP3, TRIM8, GRPEL2, CCNH, CD63, SPATA13, AHCYL1, HIC2, ACKR3, GSKIP, RETREG1, MRPS18A, FAM241A, SSR4, ABCA5, ALPK2, UBE2D4, CLYBL, SPATC1L, GPX8, OGN, ZFTRAF1, FNDC4, MAST4, CAP2, RRAS2, TMEM233, AOPEP, PDE4DIP, KCTD12, IRF2BPL, KCNJ5, MAP4K4, ABCA9, PDCD1LG2, AGTR1, CTSC, MIDN, TNFAIP2, IQSEC1, CHL1, UBR4, RAP1A, LAPTM4B, BHLHE22, PEAR1, NME1, EEF1A1, FNDC1, MFAP2, PCDH7, STXBP1, PDIA4, SEPTIN4, LAMTOR5, GAK, CPM, PCSK6, TMEM160, SH2D1A, ASAP3, MBP, SLC4A4, UGDH, ALDH1L2, NRP1, FBXW5, SEMA4A, PCBD1, ADIRF, PLXND1, CLSTN2, AXL, RBX1, FXYD5, MED10, AKAP12, PPIC, MYL9, RUFY1, ISOC2, PRSS23, GPR176, NR1H3, ARL4D, SEC63, FBL, RPSA, SERPINB2, USP54, STOM, TUB, YRDC, LARP6, KRTAP13-4, ACSL3, CAP1, MXRA5, GARS1, CYRIA, GLIPR2, NT5DC2, ACOT4, RASL12, VAT1, C6orf132, MYL12A, PPP1R14B, ANGPT1, SMARCA1, RPS17, AFDN, PSMD1, ADAM9, SLITRK2, CDKN2B, FBLN1, SRSF7, H6PD, FKBP1A, CDH11, RXRA, LPCAT2, ATN1, YWHAB, EPN2, OSBPL8, ZFAND5, THSD7A, SSC5D, DSE, TMEM176B, HSPA8, EPAS1, SMIM1, MARCKSL1, NEIL1, C3, EDF1, DAG1, SOBP, THBD, FRMD4A, SELENBP1, REEP5, SF3B6, RPL13, PEBP1, STEAP1, FMOD, MAP2K2, EPHB3, SPTAN1, TUBA1B, JAG1, NPHP1, RCVRN, KLF3, RGS2, RNF103, CHST12, FOXN3, MZT2A, GPRC5B, SRGN, THBS1, DIO3, ASS1, PPARG, RPL28, PDPN, DSTYK, SEC61A2, NOP58, MYL12B, ADGRA2, SNED1, VCAM1, MICOS10, RAB10, RAC1, PDLIM2, FOXO1, PHGDH, CKAP4, RAP1B, C1QTNF1, BMP4, NRBF2, RIPOR3, SIX3, IGSF3, DNAJA1, PABPC1, SIGMAR1, KLHL26, IL32, CTNNA1, KCTD1, PLEC, ATP2B4, EGFLAM, MOB3B, IGF2BP2, AKAP13, SERINC3, DUSP14, IGFBP4, MFAP5, CALU, IFNGR1, TNS2, ADAM10, SEPTIN1, SEPTIN9, TMEM35A, FEZ1, LMO3, CDA, ZNF385B, WSB1, APCDD1, GEM, POLR3D, ANTKMT, TMED4, SRGAP2B, LRRC75B, NPTN, IL6, TBC1D4, CIRBP, TRPC4AP, INAFM1, RHOQ, NAP1L3, COL18A1, NFIB, SUMO2, MAP1LC3A, PIM1, VSIR, CDC42EP2, LSM1, LIMCH1, CKLF, JCHAIN, IFI6, IP6K2, PTPRQ, FAP, PCMTD2, ACTB, VIPR2, ALDH3A2, CLTB, CXXC5, GRK5, B2M, TPM2, SETBP1, DOCK5, SUB1, TMEM100, STEAP4, HSPG2, TLCD2, KNOP1, CERCAM, MUC12, CRYBG3, DLL1, MTURN, RSPO3, SSR3, ZNF451, NHP2, UBA52, EPHX1, MIEN1, LRIG3, ARHGEF6, SERPINA5, WASF3, ARHGAP18, MLXIPL, CHD9, COL3A1, TMEM9B, RPS23, PDK3, NF2, CAPZB, CDADC1, CCN1, ANKRD36B, LBHD2, CTSL, NAB2, GAA, COX6C, MEF2C, DDX55, ELAPOR2, RPS26, ADK, RGMA, LGALSL, CCDC90B, RPS20, LOX, IRF8, FLNC, ACLY, SPRY2, TNFRSF14, CMKLR2, RNF217, SERINC2, SH2D4A, FAS, RPL15, PRRX1, PKDCC, RPS18, TMEM167A, IRS2, LTBP2, CCNG2, CHST7, DIPK1C, STEAP2, HSPA12B, AGPAT2, SWAP70, TXNRD2, PPP1R3C, ZMIZ1, TUBA1C, GSN, IMPDH2, RRAS, TENT5A, RGS16, STIM1, RAB23, SRI, RPL21, BMP8B, KCTD8, STAT3, DYNLT1, TRERF1, ZNRF1, CCNB1IP1, SERPINB6, PPP1CB, LPIN1, COMT, PSORS1C1, DNAJC17, CD81, ETV1, RACK1, AMACR, RPL18A, WFDC3, CALD1, PTTG1IP, MXD1, SENP6, HOXC5, ZNF331, GALNT12, CD24, PSMC4, SMCO4, PCOLCE, ANKRD28, METRNL, AHNAK, MX2, ADAMTS4, TWIST2, DACT3, STON1, TNS1, B3GNT5, DPT, RGS3, DDR2, ACOT13, IFITM2, LRRC58, TUSC2, COL8A2, HNMT, CA12, RPS15A, C1QTNF3, TMEM132C, SAT2, MMP2, SEPTIN8, TMEM204, BMP7, ISYNA1, PEG10, RPS9, HMCN1, CTXN1, SLC39A13, ZRANB2, MMP14, CST3, CREG1, EBF3, KRT10, HSPB8, FOS, THNSL2, ARL2, LEPR, FGF9, TUSC3, PTGIS, LHFPL6, STX11, BORCS7, STON2, CD40, ALDH2, BTG3, PLAAT4, CARHSP1, APMAP, HM13, SGCE, NSRP1, C19orf12, TUBB2A, AGA, PLEKHG4, CTSB, TXLNG, BAG3, DCBLD2, RECQL, MLF1, NRN1, SNX3, CENPU, ATP5MC2, RAB7B, DAPK2, COPS4, C11orf96, ECRG4, NMB, AIFM2, ARAP1, PLEKHM3, GLIS3, RPL35A, ANGPTL5, ARID5B, POLE4, PPM1M, CCN3, RND3, VASH2, ADI1, MORF4L1, MT1X, SCPEP1, PBDC1, SLC37A3, PIEZO2, SLC1A3, GOLGA8B, NPC1, ALKAL2, MRPL27, NR2F2, TLE1, PGR, NPM1, GAS6, ARHGAP28, CXCL14, LAMA5, COL4A2, RCL1, SLIT3, RPLP1, SLC25A12, ABCD1, CD99, TLE2, AHR, PPTC7, NXT1, CAT, DUOX2, SYCE1L, TMX1, GPATCH2L, ATP8B4, PFDN1, COL4A5, HLA-A, TRIM24, STARD8, NMUR1, INO80C, DPP4, ID1, CD109, CCDC107, EDNRB, PENK, BDKRB2, SERPINE2, IL15RA, TJP1, S100A16, NANS, SFT2D2, VEGFC, FAM43B, RPS28, NCALD, HEG1, VASN, COBLL1, BDH2, PRELP, TONSL, AKR1C1, CPQ, TENT4B, IFITM3, TRAPPC1, EIF3F, ADD1, HUNK, PLA2G7, CLIC1, SRPX, PARP10, MAOB, EID1, LHFPL2, IQGAP1, BLOC1S1, CDK14, SMG9, IL4R, TSC22D1, TMED9, AUP1, ANXA3, SLC16A1, MBD3, APOO, ADCYAP1R1, TSPAN15, PTGER4, TRHDE, KCNK1, ARHGAP29, LRFN5, FLII, CCNI, ASAP2, SLC25A33, FAU, TNNT3, NECAB2, B4GALT5, IRS1, PAPPA, DNAJC10, AEBP1, CUTC, THBS3, ARHGEF10, MEAF6, TPD52L2, EIF3L, ATP2B1, OTUD1, MRC2, RCAN1, PSMG1, PLXNA2, KCNJ15, ANKRD36, NEGR1, NACA, DPYD, CCL26, CDC50B, CD70, CCDC186, EVA1B, PLA2G2A, SERPINB8, B4GALT1, CCDC170, C7, HLA-DRB5, EFHD1, DNAAF4, EIF2AK4, KCNK15, PRDM4, PDE10A, DACT2, SHISA6, HPSE, GASK1A, DYNC1H1, GCSH, GXYLT2, PTGES2, GREM1, SPECC1, TBC1D12, SGK1, JAK1, PTTG1, NFKBIA, IRF2BP2, COL12A1, GNPNAT1, ADRB1, GALNT1, ITGA7, HLA-DPA1, RAB6A, IRF1, LZTS3, PNISR, TIMP2, SAT1, WTAP, C11orf58, GPR153, CAST, PLSCR1, WWC3, CHPF2, RFX1, S100A6, ITGA1, SH3RF1, FHL1, SYDE2, LGR4, HSPB6, RPS4X, RHOG, MARCHF2, GDF10, TTPAL, WNT4, CREB5, PID1, TMSB10, BEX3, TAFA5, MPZL1, CISH, RPL38, ZSWIM7, MAP4, UGP2, COX7A2L, APBB1IP, RPS25, SIK2, CRIP1, SOCS3, NID2, ZNF668, TMEM221, RBP5, SYNE3, GNAI1, LIG1, KLHL4, TOP1, GSDME, DBI, EDEM2, STC2, CYTH3, KANK1, DHRS12, SATB1, IER3, MLKL, AGTRAP, SLC52A2, SCIN, ANGPTL1, RPS27, UBTD2, MAGEH1, C2, IGFBP3, PIGBOS1, CLEC3B, BICC1, KDM5C, PRKRA, PDIA6, MOB4, CXCL12, ERAP2, GHR, WDR1, TNS3, TRIOBP, CD248, S100A10, RPLP2, YIF1B, ADGRG6, H2AJ, ABCC9, BMPER, FURIN, DNAAF9, SGMS1, SLCO3A1, RBP1, CTSA, RPL36A, SEMA3B, MEIS1, TMEM71, MCOLN3, PRR12, LMX1A, RHOA, RDH5, ALDOC, C21orf91, MARVELD1, CPPED1, PKIG, RNF114, SASH1, CCDC6, N4BP2L1, APOL6, DYNLL1, RPS24, MOSMO, ABCA8, COL14A1, INMT, MYL6B, SCG5, PLPP3, CD55, FAM76A, CENPC, CYRIB, CALR, TAGLN2, FN1, UBALD2, AMD1, BCHE, JDP2, OBSL1, PXDNL, FMO2, HSPB1, PLAT, HRH1, SPRY4, MAML2, PPP1R1A, TMEM86A, PTH1R, ITGB3, CAPZA1, TM2D2, GLUL, BOC, SRSF5, OSBPL1A, DST, ALDH1A1, TRIL, CDC42EP4, CAMK2N1, SLC44A2, CLEC11A, IL20RB, PI16, DDAH2, PSMD2, ZNF217, FMO1, NHERF2, SLC43A2, IGFBP7, OSTC, ENO1, BTG2, STK35, RBIS, DIO2, WDFY1, C1GALT1C1, SNCG, PTGFR, YIPF5, DDT, IL11RA, ARRDC3, SAMD4B, ANAPC5, MIPOL1, RABGGTB, SH3PXD2B, PER2, RASL11A, LEPROT, MGAT2, POLR2A, MYL3, HMOX1, DENND4C, NET1, LTBP4, MAP3K20, CYCS, MMAB, NRIP1, EIF2D, DNM1, LGALS3, PHIP, PACSIN3, DDX3X, CDK6, TAX1BP3, NOP53, RABGAP1L, RPS5, MRPL13, SNX24, MFAP4, SOCS2, VEGFD, NTN1, ELANE, DUSP5, AIF1L, PSD3, SPHK1, TMEM205, PLCD3, PRKG1, AMPH, SELENOP, ENPP2, HSP90AB1, DISP1, CDC42EP3, CDC42, GPNMB, CDC42EP1, RPL23, ADAMTS1, CDON, RPL41, GUSB, NBN, ATG14, TBL1XR1, COX7A1, SMPDL3A, NDUFS4, ALCAM, HSD17B14, FOSB, YWHAQ, FAM114A1, PEX19, UBE2S, SAYSD1, TMSB4X, RILP, IFI27, HYI, TMEM119, STK17A, RPL39, HLA-DPB1, PFDN5, NUPR1, RNF13, DEPTOR, EIF2S3, EEF2K, RPL27A, PRG4, CRABP2, BMP1, RPL31, PHLPP1, SLC7A4, PIGT, ID3, MMP27, DNASE1L3, KIAA1671, OSGIN2, SERTM1, AADACL2, SSPN, RPL35, MRPL52, TXNL4A, PLXDC1, DCAF16, PFN1, AOX1, BBX, FLNB, PRXL2A, ACSL5, PPP1R15B, RNH1, CNTFR, STK17B, RPL7A, REL, PXN, NDRG2, CD302, RPL3, CLTC, SLC2A4RG, ORAI1, EFHD2, C1orf198, GBGT1, LRRC3, CEP152, PANX1, MDK, CMTM3, MYOF, NCEH1, NRP2, GLUD1, PSMB3, HMGCS1, CYP7B1, SLC43A3, DNAH5, KIRREL1, UBE2H, SLC38A4, CNOT3, HMX1, NR2F1, TGOLN2, SQSTM1, GALNT15, PLK2, TEK, HIVEP3, DTWD1, IER2, TSPAN18, SMTN, ABHD2, KDM6B, SEM1, ANAPC16, IPMK, HEY2, SULT1A2, RPL7, TCF3, OAT, YBX3, SIX2, PHLDA2, FKBP5, SYNM, AAMP, C16orf89, RHOBTB3, CRTAP, BASP1, FAT4, PRR16, RDH14, PLCL1, TBX3, SORBS2, IQCK, DUT, ICMT, INHBA, C14orf119, MYC, ITGA11, PLEKHG1, SETD7, FAM13C, ADAMTS16, WNT10B, FNDC5, BTF3, PAFAH2, CCDC28B, GUCY1A2, PLEKHH2, PALMD, SLC31A2, SPRR2F, LARP1B, CFAP57, ZNF423, RPL27, EPHX2, LETMD1, CMTM8, FOXN2, BAG2, GPD1, CD58, SLPI, VWA1, RPS19, ATE1, ARHGDIB, CD68, COL4A1, GFRA1, MYORG, AK4, PRXL2C, FLT3LG, MXRA8, FAM161A, FBXL5, TUBA1A, SRSF3, DOP1B, NOX4, CCND1, AJAP1, BRD7, NUDT11, SCD5, PRKD3, UQCRH, ABLIM1, ASIP, CMBL, RPN1, SCN7A, PGM5, MDM4, HLA-B, MMP23B, AR, PICALM, FGF7, IL17D, LRP1, RPL17, CCDC146, RASSF2, GPCPD1, CLDN11, NPY1R, RPL19, PMEPA1, CDIPT, EMILIN1, CYP1B1, AP2M1, MYADM, LIMS2, IER5, ETV5, DMC1, FST, PDE4B, LURAP1L, GUK1, NT5E, KLC1, DIAPH2, ANKRD36C, TIFA, DCN, ANXA4, CARMIL1, GALT, CLXN, TEAD3, CRLF1, GAS7, IFI16, MINDY2, QPCT, VWC2, ZFHX4, TMEM38A, TNFSF13B, HES1, MT2A, CTTNBP2, DPH3, FMNL1, EIF6, EIF4EBP1, MTARC2, PIP4P2, PODN, TMOD1, RPS11, C1orf174, ASAH1, HSPA2, TEPSIN, RIPOR2, TRAF5, TNFSF12, HMGB2, SVEP1, PHLDB2, SVBP, ARHGAP20, PAPSS1, ZEB1, FAM133A, IL17RD, STXBP6, SLK, PTGS2, UTRN, FOXO3, PCBP1, CYB5A, YWHAZ, SNAPC2, ATP5PD, AKIRIN1, TATDN2, LDHA, JUN, PQBP1, ARF6
Column: mmc4.xlsx-S3-Table_S3_Differentially_expressed_genes_between_pro-_and_anti-angiogenic_clusters_related_to_Figure_2
Caption: isolation. Based on 2,621 differentially expressed genes between pro-/anti-angiogenic clusters (Figures 2E and S2C; **Table S3**)  Table S3. Differentially expressed genes between pro- and anti-angiogenic clusters, related to Figure 2

Paper: PMC10772587 (part 1 of 2)
